Paper: PMC6718416 (part 1 of 3)
Source: Rummagene, which extracts columns of genes from supplementary tables. Genes are given as human symbols even where the study used another organism, and not in the table's order.

Column: 41467_2019_11721_MOESM5_ESM.xlsx-preAdapted_SWNE_up-Unnamed_0
Caption: aimed at identifying outliers and based on Random Forests classification (Fig. 4b, Supplementary Data **3**)  Supplementary Data 3
Genes (298): ABCC3, ACTG1, AFF4, AKIRIN1, ANXA2, AQP3, ARID3A, ARPC2, ATF4, ATOX1, ATP1B1, ATP2B1, ATP6V0E1, ATP6V1G1, ATP9A, BAG1, BAMBI, BASP1, BATF, BAX, BBC3, BMP7, BRI3, BRK1, BTF3, BTG1, BTG2, C19orf33, C5orf24, CALD1, CAMLG, CAST, CCN2, CCNI, CD24, CD63, CDKN1A, CHMP3, CHURC1, CKB, CLDN1, CLDN4, CLDN9, CLTB, CNN2, COL5A1, COMMD6, COX7C, COXFA4L3, CSDE1, CSRP1, CST3, CYRIB, DAAM1, DDAH2, DDIT4, DKK1, DNAJC1, DUSP3, EEF1A1, EEF1B2, EEF1D, EEF2, EFHD2, EIF3F, EIF3H, EIF4A2, EIF4B, ELOB, EPHA4, ERBB3, ERGIC3, FAAP20, FAM50A, FIS1, FLNA, FOXA1, FSTL3, FTH1, FTL, GADD45A, GDF15, GOLT1A, GPR87, GPRC5A, GUK1, H2AC6, H2BC21, HERC4, HIGD2A, HLA-C, HLA-E, HOMER3, ID3, IDS, IRF2BP2, ISG20, ITGAV, ITGB1, JAK1, JOSD2, JUNB, JUP, KDM5B, KDM6B, KLF6, KRT17, KRT7, KRT80, KRT81, KTN1, LAMTOR1, LARP6, LGALS1, LGALS3, LMTK3, LYPD1, MAP1LC3B, MARCKS, MCL1, MDK, MFGE8, MGLL, MIMS2, MMP24OS, MPG, MSRB2, MXD4, MYH9, MYL12A, MYO1B, MYO1C, NBDY, NEBL, NHSL3, NICOL1, NOP53, NUAK1, OCIAD2, OPTN, ORAI2, PABPC1, PALLD, PAWR, PCSK1N, PDLIM7, PERP, PFDN5, PFN1, PGLS, PHLDA2, PHLDA3, PMEPA1, PNRC1, PSAP, PTTG1IP, PXN, PYCARD, RAB32, RABAC1, RACK1, RASD1, RHOC, RHOF, RND3, RNF7, RPL10, RPL10A, RPL11, RPL12, RPL13, RPL13A, RPL14, RPL15, RPL18, RPL18A, RPL19, RPL21, RPL23, RPL23A, RPL24, RPL26, RPL27, RPL27A, RPL28, RPL29, RPL3, RPL30, RPL31, RPL32, RPL34, RPL35, RPL35A, RPL36, RPL37, RPL37A, RPL38, RPL39, RPL4, RPL5, RPL6, RPL7, RPL7A, RPL8, RPL9, RPLP0, RPLP1, RPLP2, RPS10, RPS11, RPS12, RPS13, RPS14, RPS15A, RPS16, RPS17, RPS18, RPS19, RPS20, RPS23, RPS24, RPS27, RPS27A, RPS27L, RPS28, RPS3A, RPS4X, RPS5, RPS6, RPS7, RPS8, RPS9, RTL8C, RTN4, S100A10, S100A11, S100A14, S100A16, S100A6, SAT1, SCN1B, SELENOM, SEPTIN9, SERPINB1, SH3BGRL, SH3BGRL3, SH3YL1, SKIL, SLC25A6, SLC35F6, SLC4A7, SMAD3, SMIM29, SOX4, SPHK1, SPTSSB, SQSTM1, SSR2, SSR4, SYTL2, TAGLN, TANC2, TCEA2, TES, TGFB2, TIMP1, TMSB10, TMSB4X, TNFAIP1, TNFAIP8, TNFRSF12A, TP53INP1, TPM4, TPT1, TRIM16, TRIO, TSC22D1, TUG1, TXNRD1, UBA52, UBE2E3, UBXN1, UPP1, UQCR11, VAT1, VEZT, VMP1, WDR45, WIPI1, YPEL3, YPEL5, YWHAZ, ZDHHC7, ZFP36L1, ZFP36L2, ZMAT3, ZNF217, ZYX

Column: 41467_2019_11721_MOESM5_ESM.xlsx-preAdapted_SWNE_down-Unnamed_0
Caption: aimed at identifying outliers and based on Random Forests classification (Fig. 4b, Supplementary Data **3**)  Supplementary Data 3
Genes (1231): AAAS, AAMP, ABCE1, ABCF1, ABHD11, ACADM, ACAT1, ACAT2, ACD, ACP1, ACTL6A, ACTR6, ADH5, ADI1, ADISSP, ADK, ADRM1, AHCTF1, AHSA1, AIFM1, AIMP1, AIMP2, AIP, AK2, AKR7A2, ALDOA, ALG5, ALG8, ALYREF, AMD1, ANAPC11, ANAPC5, ANKRD39, ANLN, ANP32A, ANP32B, ANP32E, ANXA5, ANXA6, AP2S1, AP3S1, APEX1, APIP, AREG, ARHGAP11A, ARHGDIA, ARL1, ARL3, ARL6IP1, ASCL2, ASF1B, ASPM, ASS1, ATAD2, ATG4B, ATIC, ATP1B3, ATP5F1A, ATP5F1B, ATP5F1C, ATP5F1D, ATP5IF1, ATP5MC1, ATP5MC3, ATP5MF, ATP5MG, ATP5MJ, ATP5PB, ATP5PD, ATP5PO, ATXN10, AURKA, AURKAIP1, AURKB, B2M, BANF1, BARD1, BCAP31, BCAS2, BCAT2, BCL2, BCL2L12, BDH1, BEX3, BIRC5, BLVRA, BLVRB, BOD1, BOLA1, BOLA3, BOP1, BRCA1, BRCA2, BRI3BP, BRIP1, BRIX1, BRMS1, BSG, BTF3L4, BUB3, BUD23, C11orf58, C12orf57, C12orf75, C1D, C1QBP, C1orf35, C21orf58, C22orf39, C9orf40, CA12, CACYBP, CALM1, CALM2, CALM3, CALR, CALU, CARHSP1, CBX3, CBX5, CCAR1, CCDC124, CCDC137, CCDC170, CCDC34, CCDC47, CCDC85B, CCNA2, CCNB1, CCNB2, CCT2, CCT3, CCT4, CCT5, CCT6A, CCT7, CCT8, CD320, CD47, CD99, CDC123, CDC20, CDC25B, CDC45, CDC5L, CDC6, CDCA3, CDCA4, CDCA5, CDCA8, CDK1, CDK4, CDK5RAP3, CDKN3, CDT1, CDV3, CENPA, CENPE, CENPF, CENPH, CENPK, CENPM, CENPN, CENPU, CENPW, CEP15, CEP55, CFL1, CHAC2, CHAF1A, CHCHD1, CHCHD2, CHCHD3, CHCHD4, CHEK1, CHEK2, CHLSN, CHPT1, CHRNA5, CINP, CIP2A, CISD1, CKAP2, CKLF, CKS1B, CKS2, CLDN3, CLDN7, CLIC3, CLNS1A, CLPP, CLSPN, CMC2, CMSS1, CNBP, CNPY3, COA1, COA3, COA6, COMMD10, COMMD4, COPB2, COPE, COPRS, COPS3, COPS4, COPS5, COPS6, COPS8, COPS9, COQ5, COX11, COX17, COX5A, COX5B, COX6A1, COX6B1, COX6C, COX7B, COX8A, COXFA4, CPSF3, CRABP2, CREB3L4, CRELD2, CSE1L, CSTF1, CSTF2, CTNNAL1, CTU2, CXXC5, CYB5A, CYBA, CYC1, CYCS, DAD1, DAZAP1, DBF4, DBI, DCAF13, DCPH1, DCPS, DCTN3, DCTPP1, DCXR, DDX18, DDX39A, DDX41, DDX46, DDX56, DEGS2, DEK, DEPDC1, DGCR6L, DHCR7, DHFR, DHRS4L2, DHTKD1, DKC1, DLD, DLGAP5, DNAAF5, DNAJA1, DNAJC19, DNAJC7, DNAJC8, DNAJC9, DNMT1, DNPH1, DPM1, DPM2, DPY30, DRG1, DSCC1, DTD1, DTYMK, DUT, DYNC2I2, DYNLL1, DYNLT2B, E2F1, EBNA1BP2, EBP, EBPL, ECH1, ECHS1, ECI1, ECI2, ECT2, EED, EEF1AKMT2, EEF1E1, EGR3, EID1, EIF1AX, EIF2S1, EIF2S2, EIF3B, EIF3I, EIF3K, EIF4A1, EIF4A3, EIF4E, EIF4G2, EIF5, EIF5A, EIF6, ELAC2, ELP5, EMC4, EMC6, EMC9, EMG1, EMP2, ENO1, ENSA, EPCAM, ERAL1, ERG28, ERH, ERI3, ERP29, ESD, ETFB, EWSR1, EXOSC1, EXOSC2, EXOSC3, EXOSC4, EXOSC5, EXOSC8, EXOSC9, EZH2, F12, FABP5, FAM111B, FAM162A, FAM216A, FANCG, FANCI, FARSA, FARSB, FASTKD4, FAU, FBL, FBP1, FBXO5, FDFT1, FDPS, FEN1, FES, FH, FKBP3, FKBP4, FLYWCH2, FOXM1, FSAF1, FUBP1, FUCA2, FUS, G2E3, G3BP1, GADD45GIP1, GALE, GALK1, GANAB, GAPDH, GAR1, GCHFR, GDI2, GEMIN2, GEMIN6, GET1, GFRA1, GGCT, GGH, GGNBP2, GINS2, GLA, GLO1, GLOD4, GLRX5, GMNN, GMPS, GNB1L, GNB2, GNL3, GNPNAT1, GON7, GOT1, GPATCH4, GPN3, GPSM2, GREB1, GRHPR, GRK6, GRSF1, GSTM3, GSTO1, GSTO2, GTF3A, GTPBP4, GTPBP6, GTSE1, H1-0, H1-10, H2AC20, H2AJ, H2AX, H2AZ1, H2AZ2, H3-3A, H4C3, HACD3, HADH, HARS1, HAT1, HAUS1, HAX1, HCFC1R1, HDAC1, HDAC2, HDGF, HDHD5, HELLS, HENMT1, HINT1, HINT2, HLTF, HMBS, HMCES, HMG20B, HMGB1, HMGB2, HMGB3, HMGN1, HMGN2, HMGN3, HMMR, HNRNPA2B1, HNRNPA3, HNRNPAB, HNRNPC, HNRNPD, HNRNPDL, HNRNPF, HNRNPH3, HNRNPK, HNRNPM, HNRNPR, HNRNPU, HPDL, HPF1, HPRT1, HSD17B10, HSP90AA1, HSP90AB1, HSP90B1, HSPA14, HSPA1A, HSPA8, HSPA9, HSPBP1, HSPD1, HSPE1, HYLS1, IAH1, IDH3A, IDH3B, IDI1, IFITM2, IFITM3, IFRD2, IFT25, IGFBP4, IL20, IL24, ILF2, IMP3, IMP4, IMPA2, IMPDH1, ING2, ISOC1, ISOC2, ISYNA1, ITGAE, ITGB3BP, ITPA, ITPK1, JTB, KCTD3, KHDRBS1, KHK, KIF11, KIF14, KIF20A, KIF20B, KIF22, KIF23, KIF2C, KIF4A, KIFC1, KLHDC3, KLHDC4, KNOP1, KNSTRN, KPNA2, KPNB1, KRR1, KRT18, KRT19, KRT8, LAGE3, LAMP2, LAMTOR4, LAS1L, LBR, LDHA, LDOC1, LGALS3BP, LIG1, LIMS1, LMAN2, LMNB1, LMNB2, LRR1, LRRC45, LRRC59, LRWD1, LSM2, LSM3, LSM4, LSM5, LSM6, LSM7, LUC7L3, LY6E, LYAR, MACROD1, MACROH2A1, MAD1L1, MAD2L1, MAGEF1, MAGOH, MAGOHB, MANF, MAT2A, MATK, MAZ, MBD4, MCM10, MCM2, MCM3, MCM5, MCM6, MCM7, MCRIP2, MCTS1, MCUB, MDH1, MDH2, MED24, MED30, MED31, MELK, MESD, MEST, METAP2, METTL26, METTL2A, MGMT, MGST1, MGST3, MICOS10, MIF, MIS18A, MIS18BP1, MKI67, MLEC, MLST8, MMAB, MND1, MOCS2, MORF4L1, MORF4L2, MPC1, MPDU1, MPHOSPH6, MPHOSPH8, MPLKIP, MRFAP1, MRGBP, MRM2, MRPL1, MRPL11, MRPL12, MRPL13, MRPL14, MRPL15, MRPL16, MRPL17, MRPL18, MRPL2, MRPL20, MRPL21, MRPL22, MRPL24, MRPL27, MRPL28, MRPL3, MRPL32, MRPL34, MRPL35, MRPL36, MRPL37, MRPL39, MRPL4, MRPL40, MRPL41, MRPL46, MRPL47, MRPL48, MRPL50, MRPL51, MRPL52, MRPL55, MRPL57, MRPL58, MRPL9, MRPS10, MRPS11, MRPS12, MRPS15, MRPS18B, MRPS18C, MRPS2, MRPS22, MRPS23, MRPS25, MRPS26, MRPS34, MRPS5, MRPS6, MRPS7, MRTO4, MSH2, MT1X, MT2A, MTCH1, MTCH2, MTDH, MTHFD1, MTRFR, MTX1, MVD, MXD3, MYBL2, MYDGF, MZT1, MZT2A, MZT2B, NAA38, NAA50, NAB2, NABP2, NAE1, NANS, NASP, NCAPH, NCAPH2, NDUFA1, NDUFA10, NDUFA12, NDUFA5, NDUFA6, NDUFA8, NDUFA9, NDUFAB1, NDUFAF3, NDUFB10, NDUFB11, NDUFB3, NDUFB5, NDUFB6, NDUFB7, NDUFB8, NDUFB9, NDUFC1, NDUFC2, NDUFS2, NDUFS3, NDUFS5, NDUFS6, NDUFS7, NDUFS8, NDUFV1, NDUFV2, NEDD8, NEK2, NELFCD, NELFE, NHERF1, NHERF2, NHP2, NIF3L1, NIT2, NMB, NME1, NME3, NOC2L, NOC4L, NOL11, NOLC1, NOP16, NOP56, NOP58, NOSIP, NPM1, NPM3, NPW, NPY1R, NQO1, NQO2, NR2C2AP, NSL1, NSMCE4A, NT5C3A, NTHL1, NTMT1, NUBP2, NUCKS1, NUCLEOLIN, NUDC, NUDCD2, NUDT1, NUDT15, NUDT21, NUDT5, NUDT8, NUF2, NUP37, NUP85, NUSAP1, NXT1, OAT, OAZ1, OIP5, ORC6, OSTC, OTUB1, PA2G4, PAF1, PAFAH1B3, PAICS, PARD6B, PARK7, PARP1, PARPBP, PAXX, PBDC1, PBK, PCBP1, PCBP2, PCCB, PCLAF, PCMT1, PCNA, PCP4, PDCD5, PDHA1, PDHB, PDIA3, PDIA4, PDIA6, PDXK, PDZK1, PEBP1, PFDN2, PFDN6, PFKL, PFKP, PGAM1, PGK1, PGP, PHB1, PHB2, PHF19, PHF5A, PHGDH, PIF1, PIH1D1, PIMREG, PIN1, PITHD1, PKIB, PKM, PKMYT1, PLK1, PM20D2, PMF1, PMPCA, PNKD, PNPT1, POLA2, POLD2, POLD3, POLE3, POLR1G, POLR2E, POLR2G, POLR2H, POLR2I, POLR2K, POLR2L, POLR3K, POP4, POP5, POP7, POR, PPA2, PPAN, PPIA, PPIB, PPIE, PPIF, PPIG, PPIH, PPIL1, PPM1G, PPP1CA, PPP1CC, PPP4C, PPT1, PRC1, PRDX1, PRDX2, PRDX3, PRDX4, PRDX6, PRELID1, PRIM1, PRKDC, PRLR, PRMT1, PRMT5, PRMT6, PRPF19, PRPF31, PRPF38A, PRR11, PSIP1, PSMA1, PSMA2, PSMA3, PSMA4, PSMA5, PSMA7, PSMB1, PSMB2, PSMB3, PSMB5, PSMB6, PSMB7, PSMC1, PSMC2, PSMC3, PSMC4, PSMC5, PSMC6, PSMD1, PSMD11, PSMD12, PSMD2, PSMD3, PSMD4, PSMD6, PSMD7, PSMD8, PSME2, PSMG1, PSMG3, PSRC1, PTGES2, PTGES3, PTMA, PTMS, PTRH2, PTTG1, PUF60, PWP1, PXMP2, PYCR1, RABL6, RAC3, RACGAP1, RAD21, RAD23A, RAD51, RAD51AP1, RAD51C, RAE1, RAMP1, RAN, RANBP1, RBBP4, RBBP7, RBFA, RBM14, RBM17, RBM25, RBM42, RBM8A, RBMX, RBX1, RCC1L, RECQL4, REEP4, RFC2, RFC3, RFC4, RFC5, RHNO1, RHOA, RHOT2, RMI2, RMND1, RNASEH2A, RNASEH2B, RNASEH2C, RNF26, RNF5, RNFT1, RNH1, RNPEP, RP9, RPA2, RPA3, RPF2, RPIA, RPL26L1, RPL39L, RPN1, RPN2, RPP30, RPS26, RPUSD1, RRM1, RRM2, RRP1, RRP15, RRP7A, RRP9, RSBN1L, RTCB, RTN3, RUSC1, RUVBL1, RUVBL2, S100A7, SAC3D1, SACK1D, SAE1, SAP18, SAP30, SAPCD2, SAR1A, SAR1B, SASS6, SCD, SDHA, SDHB, SDHC, SEC61G, SELENOT, SEPTIN11, SEPTIN7, SERBP1, SERTAD4, SET, SF3A3, SF3B2, SF3B4, SF3B5, SF3B6, SFPQ, SFXN1, SGO1, SGO2, SHMT1, SHMT2, SIAH2, SIGIRR, SIVA1, SKA2, SKA3, SKIC8, SKP1, SLBP, SLC1A5, SLC25A10, SLC25A11, SLC25A19, SLC25A39, SLC25A5, SLC26A2, SLC27A5, SLC27A6, SLC29A1, SLC2A4RG, SLC35B1, SLC38A1, SLC3A2, SLC7A5, SLF1, SLIRP, SMC1A, SMC2, SMC3, SMC4, SMIM30, SMS, SNAPC2, SNRNP25, SNRNP40, SNRNP70, SNRPA, SNRPA1, SNRPB, SNRPB2, SNRPC, SNRPD1, SNRPD2, SNRPD3, SNRPE, SNRPF, SNRPG, SNU13, SOD1, SORD, SPC24, SPC25, SPCS1, SPCS2, SPDEF, SPDL1, SPINT2, SPTSSA, SQLE, SRM, SRP68, SRP9, SRPK1, SRSF1, SRSF11, SRSF2, SRSF3, SRSF5, SRSF7, SS18L2, SSB, SSBP1, SSNA1, SSR3, SSRP1, STARD10, STARD7, STIP1, STMN1, STOML2, STT3B, STUB1, SUB1, SUCLG1, SULT2B1, SUPT16H, SUV39H2, SYNCRIP, SYNE2, TACC3, TACO1, TAF9, TALDO1, TCOF1, TCP1, TECR, TEDC1, TELO2, TEX30, TFAM, TFAP2C, TFB2M, TFDP1, TFF1, TFF3, TFRC, THAP11, THAP7, THOC3, THOC6, THOC7, THOP1, THRAP3, TIMCC, TIMELESS, TIMM10, TIMM17A, TIMM17B, TIMM50, TIMM8A, TK1, TKT, TMA16, TMBIM6, TMED10, TMED9, TMEM106C, TMEM11, TMEM126B, TMEM160, TMEM170A, TMEM18, TMEM183A, TMEM205, TMEM38B, TMEM97, TMPO, TMX1, TOMM22, TOMM40, TOMM5, TOP1, TOP2A, TOPBP1, TPBG, TPD52L1, TPI1, TPR, TPX2, TRA2B, TRAP1, TRAPPC2L, TRAPPC4, TRIM28, TRIP13, TRMT10C, TRMT112, TROAP, TRUB2, TSEN34, TSEN54, TSFM, TSN, TSPAN13, TSPAN4, TST, TTC39A, TTF1, TUBA1B, TUBA1C, TUBB, TUBB4B, TUBD1, TUBG1, TUFM, TXLNG, TXN, TXNDC17, TXNL4A, TYMS, U2SURP, UBA1, UBA2, UBB, UBE2C, UBE2D3, UBE2L3, UBE2N, UBE2S, UBE2T, UBE2V2, UBTF, UCHL5, UHRF1, UMPS, UNC119, UNG, UQCC2, UQCC3, UQCR10, UQCRC1, UQCRC2, UQCRFS1, UQCRH, UQCRQ, USP1, USP39, UTP11, UTP18, UTP23, VBP1, VCP, VDAC3, VKORC1, VPS25, VPS29, VRK1, WBP11, WDR12, WDR18, WDR4, WDR46, WDR5, WDR54, WDR74, WDR77, XBP1, XPO1, XRCC5, XRCC6, YBX1, YWHAH, YWHAQ, ZMPSTE24, ZNF326, ZNF511, ZNF703, ZNRD2, ZP3, ZWILCH, ZWINT

Column: 41467_2019_11721_MOESM5_ESM.xlsx-preAdapted_RF_up-Unnamed_0
Caption: aimed at identifying outliers and based on Random Forests classification (Fig. 4b, Supplementary Data **3**)  Supplementary Data 3
Genes (388): ABCC3, ACTB, ACTG1, ACTR3, ADAR, AGPAT2, ANKRD11, ANXA2, ANXA3, AP1S1, APOE, APP, AQP3, ARHGAP29, ARID4B, ARL8A, ARPC2, ARPC3, ASAP1, ATF3, ATOX1, ATP11C, ATP1B1, ATP6V0E1, ATP6V1D, ATP6V1G1, ATP9A, B4GALT1, BASP1, BATF, BID, BIK, BLOC1S4, BMP7, BRI3, BTG1, C19orf33, C6orf62, CALD1, CAMTA1, CAP1, CAPN1, CAPN2, CARD19, CAST, CAVIN1, CCN1, CCN2, CCNDBP1, CD24, CD59, CD63, CD81, CD9, CDC42EP1, CDKN1A, CHMP3, CHMP4B, CIB1, CKB, CLDN1, CLDN4, CLDN9, CLIC1, CLSTN1, CLTB, CLTC, CNN2, COL5A1, COMMD6, COX4I1, COXFA4L3, CRB3, CST3, CTSH, CYRIB, CYTH2, DAAM1, DBN1, DBNDD1, DDAH2, DLGAP4, DLX2, DNAJC1, DNAJC22, DPP7, DSTN, DTNA, DUSP1, DYNC1H1, EDN1, EEF1A1, EEF1D, EFHD1, EFHD2, EFR3B, EGFL7, EIF3H, EIF4A2, ELOB, ENC1, EPHA2, ETHE1, FAAP20, FAM107B, FAM50A, FAM89B, FBXO2, FEZ2, FIS1, FKBP1A, FLNA, FOSL2, FOXA1, FOXP1, FSCN1, FSTL3, FTH1, FTL, FXYD5, GDF15, GDI1, GIPC1, GLIPR2, GMFB, GNAS, GNG5, GOLT1A, GPR87, GPRC5A, GUK1, GYG1, HBP1, HDAC7, HEBP2, HERC4, HES4, HLA-A, HLA-B, HLA-C, HOMER3, ID3, IDS, IFNGR2, IL32, ISG15, ISG20, ITGAV, ITGB1, ITGB1BP1, ITGB4, ITGB6, JAK1, JOSD2, JPT1, JUN, JUNB, JUP, KDM5B, KIDINS220, KIF5C, KLC1, KLF6, KLHL24, KLHL36, KRABD5, KREMEN2, KRT17, KRT7, KRT80, KRT81, L1CAM, LACTB, LARP6, LEPROT, LGALS1, LGALS3, LIMD2, LMO7, LMTK3, LRFN4, LTB, LUZP1, LYPD1, MACC1, MAP1LC3B, MAP4, MARCHF5, MARCKS, MARCKSL1, MBOAT2, MCL1, MDK, METRN, MFF, MFGE8, MGLL, MICALL2, MIMS2, MLXIP, MMD, MMP24OS, MPG, MSRB2, MTPN, MXD1, MXD4, MYH9, MYL12A, MYL12B, MYL6, MYO1B, NACC2, NAGK, NCF2, NCOA3, NFKBIA, NHSL3, NICOL1, NINJ1, NUAK1, NUAK2, NUDT14, OCIAD2, OPTN, ORAI2, PALLD, PAWR, PCSK1N, PDLIM2, PDLIM7, PEDS1, PFDN5, PFKFB3, PFN1, PGLS, PHLDA2, PIEZO1, PISD, PLAUR, PMEPA1, PNRC1, POLR2J3, PPDPF, PPIC, PPP1R15B, PRSS23, PRSS8, PSAP, PTK6, PTPRK, PTTG1IP, PXDN, PXN, PYCARD, PYDC1, QKI, RAB11FIP1, RAB1A, RAB22A, RAB32, RAB5B, RABAC1, RAC1, RASD1, RASSF7, RGS10, RHOC, RHOF, RMP64, RND3, RPL11, RPL13A, RPL24, RPL26, RPL28, RPL32, RPL34, RPL39, RPLP1, RPS11, RPS12, RPS19, RRAS, RRBP1, RTL8A, RTL8C, RTN4, S100A10, S100A11, S100A13, S100A16, S100A2, S100A4, S100A6, SAT1, SBK1, SCAND1, SCN1B, SDC3, SDSL, SEC14L1, SELENOM, SELENOS, SERPINB1, SESN2, SFN, SH2D3A, SH3BGRL, SH3BGRL3, SKIL, SLC4A7, SMTN, SOX4, SPAG7, SPAG9, SPATA20, SPHK1, SPINT1, SQSTM1, SSR2, SSR4, STAT1, STK40, STMP1, SVIL, SYF2, SYTL2, TACC1, TACSTD2, TAGLN, TANC2, TAX1BP3, TBCB, TCEA2, TCIM, TES, TFPI2, TGFB2, TIMP1, TMEM132A, TMEM179B, TMEM40, TMEM59, TMEM9B, TMSB10, TMSB4X, TNFAIP1, TNFRSF12A, TP53I3, TPM1, TPM4, TPT1, TRAF3, TRAPPC1, TRAPPC3, TRIM16, TRIM33, TRIM47, TRIO, TSPO, TTYH3, TUBA1A, UBA52, UBE2D1, UBE2E3, UBE2H, UBL5, UBTD1, UBXN1, UQCR11, USP9X, VAMP8, VAT1, VMP1, WNT6, WSB2, YPEL2, YPEL5, YWHAZ, ZDHHC24, ZDHHC7, ZFAND3, ZFP36L1, ZFP36L2, ZNF217, ZNF467, ZYX

Column: 41467_2019_11721_MOESM5_ESM.xlsx-preAdapted_RF_down-Unnamed_0
Caption: aimed at identifying outliers and based on Random Forests classification (Fig. 4b, Supplementary Data **3**)  Supplementary Data 3
Genes (835): AAAS, AAMP, ABCE1, ACADM, ACAT2, ACD, ACO2, ACTL6A, ACTR6, ADH5, ADI1, ADISSP, ADK, AHSA1, AIFM1, AIMP1, AIMP2, ALG3, ALG8, ALKBH2, ALKBH5, ALYREF, ANAPC7, ANLN, ANP32B, ANP32E, ANXA6, ANXA7, APEX1, APIP, AREG, ARFIP2, ARL1, ARL2, ASF1B, ASPM, ASS1, ATAD2, ATIC, ATP5F1A, ATP5F1B, ATP5MC1, ATP5MC3, ATP5ME, ATP5PB, ATXN10, AURKA, AURKB, B4GALT7, BABAM1, BANF1, BARD1, BCAT2, BCL2, BDH1, BEX3, BIRC5, BLVRB, BOD1, BOLA3, BOP1, BRCA1, BRIP1, BRIX1, BUB3, BUD23, C12orf57, C15orf61, C1D, C1QBP, C1orf35, CA12, CACYBP, CALM1, CBX5, CCDC170, CCDC34, CCDC85B, CCDC86, CCNA2, CCNB1, CCNB2, CCT2, CCT3, CCT4, CCT5, CCT7, CCT8, CD320, CDC123, CDC20, CDC45, CDC5L, CDC6, CDCA3, CDCA4, CDCA5, CDCA8, CDK1, CDK4, CDKN3, CDT1, CENPA, CENPF, CENPH, CENPK, CENPM, CENPN, CENPU, CENPW, CEP20, CETN2, CFAP298, CHAF1A, CHCHD1, CHCHD3, CHCHD6, CHD4, CHEK1, CHEK2, CINP, CISD3, CKAP5, CKLF, CKS1B, CKS2, CLIC3, CLNS1A, CLPP, CLSPN, CMC2, CMSS1, CNBP, COA1, COPE, COPRS, COPS6, COPS9, COX20, COX6C, COX7A2L, COX7B, CREB3L4, CRELD2, CSE1L, CYB561, CYC1, CYCS, DAD1, DBF4, DCPH1, DCTPP1, DCXR, DDB1, DDX39A, DDX46, DDX56, DEGS2, DEK, DEPDC1, DESI2, DGCR6L, DHCR7, DHFR, DIMT1, DKC1, DMKN, DNAJA1, DNAJC19, DNAJC2, DNAJC9, DNMT1, DOK7, DPH5, DPY30, DSCC1, DTD1, DTYMK, DUT, DVL2, DYNC2I2, DYNLT2B, EBNA1BP2, EBP, ECHS1, ECI1, ECI2, ECT2, EED, EEF1AKMT2, EEF1E1, EEF2KMT, EGR3, EIF1AX, EIF2A, EIF2B1, EIF2D, EIF2S1, EIF2S2, EIF4A3, EIF4E, EIF5, EIF5A, ELAC2, ELP5, EMC9, EMG1, EMP2, ENO1, ENSA, ERG28, ERH, ESD, ESF1, EWSR1, EXOSC2, EXOSC3, EXOSC5, EXOSC8, EXOSC9, EZH2, F12, FABP5, FAM162A, FANCI, FBL, FBP1, FBXO5, FDFT1, FDPS, FEN1, FKBP3, FKBP4, FOXM1, FUCA2, G2E3, G6PC3, GADD45GIP1, GAMT, GAPDH, GATA3, GATAD2A, GCAT, GCHFR, GEMIN2, GET1, GFRA1, GGCT, GGNBP2, GINS2, GLO1, GLOD4, GLRX5, GMNN, GMPPB, GMPR2, GNAI3, GNL3, GON7, GOT1, GPATCH4, GPSM2, GREB1, GSPT1, GSTM3, GSTO1, GSTO2, GTPBP4, GTSE1, H1-0, H1-10, H2AJ, H2AX, H2AZ1, H2AZ2, H4C3, HACD3, HADH, HAT1, HAUS1, HAX1, HCFC1R1, HDAC1, HDHD5, HELLS, HENMT1, HIBCH, HILPDA, HINT1, HLTF, HMBS, HMCES, HMG20B, HMGB1, HMGB2, HMGN2, HMGN3, HMMR, HNRNPA2B1, HNRNPAB, HNRNPC, HNRNPD, HNRNPDL, HNRNPF, HNRNPH3, HNRNPM, HNRNPR, HNRNPU, HPDL, HPRT1, HRAS, HSF1, HSP90AA1, HSP90AB1, HSP90B1, HSPA14, HSPA8, HSPBP1, HSPD1, HSPE1, ICAM3, ID2, IDH3A, IER3IP1, IGFBP2, IGFBP4, IL20, IL24, ILF2, IMP3, IMP4, IMPA2, INSIG1, ISOC1, ISOC2, ISYNA1, ITGAE, ITGB3BP, ITPK1, JMJD6, KCTD3, KHSRP, KIF20B, KIF22, KIF23, KIF2C, KIFC1, KLHDC3, KLHDC4, KNSTRN, KPNA2, KPNB1, KRR1, KRT18, KRT8, LAGE3, LAMP2, LAS1L, LDHA, LIG1, LMNB1, LRR1, LRRC45, LSM3, LSM4, LSM5, LSM6, LSM7, LUC7L2, LUC7L3, LY6E, LYAR, LYPLA1, MACROD1, MAD1L1, MAD2L1, MAGOH, MAGOHB, MAK16, MAT2A, MATK, MCM10, MCM3, MCM6, MCM7, MCRIP2, MDH1, MDH2, MED28, MEST, METAP1, METTL21A, METTL26, MGP, MGST1, MICU2, MID1IP1, MIS18A, MIS18BP1, MKI67, MLPH, MMAB, MND1, MOCS2, MORF4L2, MRFAP1, MRGBP, MRM2, MRPL1, MRPL11, MRPL12, MRPL13, MRPL15, MRPL16, MRPL17, MRPL18, MRPL21, MRPL22, MRPL28, MRPL3, MRPL34, MRPL35, MRPL37, MRPL40, MRPL44, MRPL46, MRPL48, MRPL51, MRPL54, MRPL55, MRPL57, MRPS10, MRPS11, MRPS12, MRPS18B, MRPS2, MRPS26, MRPS27, MRPS30, MRPS34, MRPS5, MRTO4, MT1X, MT2A, MTCH1, MTCH2, MTDH, MTHFD1, MTHFD2, MTRFR, MTX1, MXD3, MYBL2, MZT1, NAA15, NAA38, NABP2, NAE1, NARS2, NASP, NCAPH2, NDUFA5, NDUFA9, NDUFAB1, NDUFAF2, NDUFAF4, NDUFB10, NDUFB6, NDUFB9, NDUFC1, NDUFC2, NDUFS3, NDUFS6, NDUFV1, NELFCD, NHERF1, NHP2, NME1, NMT1, NOB1, NOC2L, NOC3L, NOL10, NOL11, NOP16, NOP56, NPM1, NPM3, NPY1R, NT5C3A, NUCKS1, NUCLEOLIN, NUDC, NUDT1, NUDT5, NUF2, NUFIP1, NUP37, NUP85, NUSAP1, OAT, OAZ1, OIP5, ORC6, OSTC, OXCT1, PA2G4, PAF1, PAICS, PAK4, PARD6B, PARP1, PARPBP, PAXX, PBK, PCK2, PCLAF, PCMT1, PCNA, PCP4, PDAP1, PDCD4, PDCD7, PDHB, PDIA3, PDIA6, PDZK1, PEBP1, PFKP, PGK1, PGP, PGRMC1, PHB1, PHB2, PHF19, PHF5A, PHGDH, PIGT, PIN1, PITHD1, PKIB, PKMYT1, PLA2G12A, PLK1, PM20D2, PMF1, PNN, PNP, POLA2, POLD2, POLR1H, POLR2E, POLR2H, POLR3K, PPA2, PPAN, PPIA, PPIF, PPIH, PPP1CA, PPP1CC, PPP2CA, PPP5C, PRC1, PRDX1, PRDX3, PRDX4, PRIM1, PRLR, PRMT5, PRPF19, PRPF31, PRPF38A, PRR11, PRR7, PSIP1, PSMA3, PSMA4, PSMA5, PSMB6, PSMC1, PSMD2, PSMD8, PSMG1, PSRC1, PTGES3, PTTG1, PUF60, PURA, PYCR1, RAC3, RACGAP1, RAD1, RAD21, RAD51AP1, RAD51C, RAE1, RAN, RANBP1, RBBP7, RBFA, RBM14, RBM25, RBM8A, RBMX, RCC1L, RFC2, RFC3, RFC5, RHNO1, RHOBTB3, RMI2, RMND1, RMND5B, RNASEH2A, RNASEH2B, RNASEH2C, RNFT1, RNPEP, RP9, RPA2, RPA3, RPF2, RPIA, RPN1, RPS2, RPS23, RPUSD1, RRM1, RRM2, RRP7A, RRP9, RRS1, RSL1D1, RTF1, RUVBL1, RUVBL2, S100A7, SACK1D, SAE1, SAP30, SAR1A, SDHA, SDHB, SELENOF, SELENOT, SEPTIN11, SERBP1, SERTAD4, SF3B2, SFPQ, SFXN4, SGO1, SGO2, SHMT2, SIAH2, SIVA1, SKA2, SKA3, SKIC8, SLC16A1, SLC1A5, SLC25A10, SLC25A11, SLC25A26, SLC25A5, SLC26A2, SLC27A3, SLC27A5, SLC27A6, SLC2A4RG, SLC39A3, SLC3A2, SLC7A5, SLF1, SLIRP, SMAGP, SMARCA5, SMC1A, SMC2, SMC3, SMC4, SMIM30, SNAPC2, SNRNP25, SNRNP27, SNRNP70, SNRPA1, SNRPB, SNRPC, SNRPD1, SNRPD2, SNRPE, SNRPF, SNRPG, SNU13, SNX2, SORD, SPC24, SPC25, SPCS1, SPCS2, SPDEF, SPTSSA, SRSF2, SRSF3, SRSF7, SSB, SSBP1, SSR3, SSRP1, STARD10, STC2, STIP1, STMN1, STOML2, STRAP, SUCLA2, SUCLG1, SYNCRIP, TAF9, TBCC, TBL1X, TCEA1, TCOF1, TCP1, TECR, TEX30, TFAM, TFAP2C, TFF1, TFF3, THAP11, THOC3, THOC6, THOC7, THOP1, THRAP3, TIMCC, TIMM10, TIMM13, TIMM50, TIMM8A, TIMM8B, TIMM9, TK1, TKT, TMA16, TMED2, TMED9, TMEM106C, TMEM11, TMEM138, TMEM18, TMEM183A, TMEM223, TMEM64, TMEM97, TMPO, TOB1, TOMM22, TOMM40, TOMM7, TOMM70, TOP2A, TPD52L1, TPI1, TPX2, TRA2B, TRAP1, TRAPPC2L, TRIAP1, TRIM28, TRIP13, TRMT112, TRMU, TROAP, TRUB2, TSEN15, TSEN54, TSFM, TSN, TSPAN13, TST, TTC39A, TUBA1B, TUBB, TUBB4B, TUBD1, TYMS, TYW3, U2SURP, UBE2C, UBE2M, UBE2S, UBE2T, UHRF1, UMPS, UNG, UQCC3, UQCRC2, UQCRFS1, USP1, USP14, USP46, UTP11, VDAC3, VKORC1, VKORC1L1, VMA12, VPS25, VPS26A, VRK1, WDR18, WDR4, WDR43, WDR5, WDR73, WDR74, WDR77, XBP1, XRCC5, XRCC6, YARS2, YBX1, YBX3, YIF1A, YWHAH, ZMYND8, ZNF106, ZNF207, ZNF703, ZNHIT3, ZWILCH, ZWINT
